Gene lists read by software from the paper's tables and supplementary files (Rummagene). Names were converted to human gene symbols, whatever the organism studied; row order is not kept.

Genes (10): CACNA1C, UBE3A, SYT1, GABRB3, BDNF, PTEN, SYT2, SCN2A, MECP2, GRIN2A
Column: biology-14-00272.nxml-Table_1-Gene

Paper: PMC11939721
